Paper: PMC2064494
Gene lists read by software from the paper's tables and supplementary files (Rummagene). Names were converted to human gene symbols, whatever the organism studied; row order is not kept.

Column: jcb1750041.nxml--siRNA
Caption: contribution of seven proteins to the ultrastructure of the kinetochore was examined by EM (**Table II**)  Defects in kinetochore ultrastructure resulting from depletion of specific kinetochore proteinsaCENP-INUF2CENP-FCENP-CBUB1hMis12Aurora BExamples
Genes (5): BUB1, CENPC, CENPI, MIS12, NUF2
